Paper: PMC13575109 (part 3 of 5)
Gene lists read by software from the paper's tables and supplementary files (Rummagene). Names were converted to human gene symbols, whatever the organism studied; row order is not kept.

Column: 41467_2026_76688_MOESM13_ESM.xlsx-Table_S11-Supplementary_Data_11_-_for_Figure_6
Genes (2388): POM121, SENP6, TAFA5, JMJD4, CCP110, HIVEP1, TUBG2, TMBIM1, SHC1, CCDC92, PSMD13, GOLGA3, DCP1B, FANCL, CCN1, SSH2, MALRD1, PHC2, SRPK2, CYP20A1, SEMA6D, UBE2I, SLC35E2B, ZBTB10, CNTN5, UQCR10, AK5, SLC35G2, UBE2E2, FTCDNL1, RPRD2, LRIG1, MTMR3, NINL, SHQ1, DMD, C1GALT1, MAPK14, MLLT10, SNCA, RBBP5, DTNB, LRFN2, RNF135, SH2B1, TMEM106B, TTC7A, SSH3, DICER1, PRMT7, CYTH1, BTN2A2, SLC39A11, METTL3, LRRC27, SRP14, NYNRIN, BPTF, FBXL16, MAPKAP1, LYRM2, HIVEP2, DIS3L, LUC7L, EPB41L1, SREBF1, HACD2, GNB1, PLXNB2, HCN1, ATG4B, BRINP3, SETD2, FBXL17, NOP14, DEF8, ASTN1, PPARA, RTRAF, GABRB3, EIF2AK3, UXS1, ABCD2, WDR35, SOCS5, CRISPLD1, PCDH7, EFEMP1, MCPH1, TMEM219, SLC26A6, DEPTOR, TSEN15, MSRA, TMEM60, GLS, SRRM2, WDR82, RABGAP1L, MTARC1, TUFM, PRKD1, RAB11A, NCOA6, TEX10, EP300, TOP6BL, LMNB2, NR5A2, BBS4, ZNF331, RMC1, SEC24C, FASTKD5, SIDT2, BCAS3, MICAL2, CALCR, ANKDD1A, THOC5, SPRYD3, METTL16, ACO2, POLR3E, PWP1, PECR, UBE2L3, PDXDC1, COLGALT2, FBXO36, B4GALNT4, RRN3, ALKBH5, CABP7, MPI, MRAS, CACNB2, GPC6, HSPA4, AAK1, TCF4, BAZ1B, TRPC4AP, UQCRH, RMI1, DIAPH1, ZNF100, ABLIM3, DRG2, N4BP2L2, GNAO1, SNX19, RNF2, SNAP91, GRB2, PRKG2, LSAMP, PDCD6IP, RPTOR, ISL1, NMU, LRRC55, PPP1R10, USP49, KLHL3, SLC30A10, LLPH, CACNA1H, DENND1B, RIT2, ATP6V0A2, PPP1R21, SMYD4, MTMR9, NANP, CCDC47, ZRANB3, RBPJ, NFIA, NUP210, RALGAPB, PCGF3, GSTM2, NEO1, PDE5A, GSS, DDX20, UBR1, CPNE8, POU6F1, ZFYVE21, MRPS21, GAPVD1, GNA12, SMCHD1, DNASE1, FXR2, ZNF589, FBXL18, MAST1, CALCRL, BORCS7, C8orf34, NCOR2, PAM, PSMD6, TBC1D22A, SLC22A4, SERGEF, TOX4, KCNQ5, DNMT1, PPTC7, RAD52, MYCBP, GALC, CMSS1, TSPAN3, SOBP, GLS2, EMC3, TIMM17A, HERC1, COX5A, SLC66A3, HNRNPR, COL11A1, EIF5A2, GRM5, VIRMA, ANAPC10, UGGT2, TENM4, CBFA2T2, MTA3, CSDE1, KIT, CELF1, LEO1, DOCK3, MAPKAPK3, ELP3, ERI1, TRAFD1, GRIA1, PDGFC, SBF2, SLC35F1, SLC13A3, GALNT13, TTC38, WASHC3, AAR2, CELSR2, CARF, RNH1, FREM1, DCAF7, STK39, BRINP1, SCAP, MTFR1L, VPS37B, TBC1D13, C3orf38, DDX56, EXOC6, ADCY5, GLIS3, SDHB, FAM47E, PUS7, LINGO2, DTX1, DST, MYO18A, KIF16B, SYT3, GLTP, REEP2, PCNX3, CADM2, KIAA0319L, TTC28, COL9A2, FAM120AOS, APAF1, SMOC2, SV2A, C2orf69, CAMKMT, HERC4, GPSM1, DCUN1D4, KLHL8, CRPPA, PTOV1, COMMD10, SPHKAP, SF3A2, LPL, GALNT2, COL7A1, SLC2A4RG, GPR101, RALGPS1, HDAC7, FAM219A, EDEM3, PIGK, CLEC16A, ZFR2, GYG1, GPRC5B, TTC39B, BLTP3A, CADPS2, ADGRL2, ZSWIM5, VANGL2, LHFPL5, FAT3, KLHL20, CTBP2, IVD, HEYL, FCSK, PPP6R3, H6PD, PCNX1, ZMIZ2, CSE1L, CAMK2G, FAIM2, PABPC4, PCSK2, CNOT1, KSR2, ZZEF1, NKAIN1, SCMH1, ZSCAN2, BCL7C, ADAMTS10, ENTPD6, NFIL3, STXBP1, GOLGB1, PDIA2, LPP, ZNF839, BSX, SCARB1, SETD1A, PIP4K2A, GANAB, BBS7, PLEKHG1, ADAM15, MIA3, IMPG2, CDH13, RNASEH2B, PRRC2A, SF3B2, HERC3, SRFBP1, HYDIN, BCL7A, MYO6, LRRC1, ACTR1A, CSMD1, PLEKHA7, DHFR2, VPS11, SAMD4A, CRB1, EPHA3, HOOK2, ERGIC3, KIF27, ULK4, HSD17B12, PPDPF, PCGF5, TRIM35, SHANK2, MROH8, FABP6, TEX9, NCKAP5L, MEF2A, CRIM1, ALDH2, CEP63, SLC9A9, ARL15, HIP1, CLVS1, POU2F1, RTF1, HBEGF, DHX8, CRISPLD2, ZBTB7C, NEK9, GPN3, SIK3, CPNE1, CCND2, DIDO1, METTL8, NT5E, PIGU, WBP11, SLC4A10, MCTP1, SUZ12, RAD54L2, WBP2, ESR1, SMIM29, MPP2, UBE4B, CPEB4, RAPH1, RGP1, RHBDD1, RBBP8, GRIN2A, RPGRIP1L, SNX4, HINT3, ZNF184, SHARPIN, NLGN1, MMP24, EHMT1, WDR5, FOXO3, SF3B4, PLCE1, SEZ6L2, YARS1, MIGA1, BACH1, RAB15, ATP1B2, RAF1, USP3, DGKZ, PID1, NUP93, FAIM, TSC2, APOC1, BTD, ARL8A, ANKRD52, TJP1, TTC27, GALNT16, ACYP2, ZNF644, JADE2, PLCB1, BBX, MTRFR, RPH3A, MAST2, MAP2K7, ADGRV1, TNFAIP1, EDC4, DIABLO, NTM, SNF8, DUSP6, ASXL3, TGFBRAP1, ATG7, TRPC7, C17orf58, NUP85, GUCY1A2, STK35, LRRTM4, STX1A, ATP6V0A1, SYT14, NUCB2, MC4R, POLK, ACSS2, CHMP3, TEAD1, CEP120, ZNF638, FGF2, TLE4, LTBP4, TDRD9, TUSC3, CCDC71, N4BP2L1, EXOC7, DGKQ, ERC2, RFX7, TSLIG2, PPP1R3B, MBD4, SUGP2, PLD2, SORCS3, SPATA18, AMIGO2, ARPP21, TAF11, CEP164, TET1, WNT4, RASA2, ARHGAP19, PCLO, NPC1, TSPAN2, STOX1, ZNF592, NOS1AP, TOM1, EPB41L2, NAV1, OPRM1, NRG1, CHORDC1, PARD3, ZER1, CDC16, CHD3, DDAH1, CTSB, H1-10, TBC1D31, BMPR1B, LRP1, PTBP2, SUSD5, XYLB, BRWD1, PIK3C2B, CARMIL1, INPP4B, GID4, CDC42EP3, MAML3, TBC1D10B, THAP3, MRPL11, MOB4, UBAP2, UQCC1, R3HDM1, CEP41, PHC1, FNDC3B, CHD4, REXO4, RBFOX2, CADM1, PATJ, STAU2, QTRT1, MED31, MEF2C, DNAJB2, TSR1, TPD52L2, NUP205, AKT3, PARP8, MTCH2, NCKIPSD, CPSF6, AARS1, BSN, SETBP1, PSME4, ICA1L, HACE1, CNTNAP2, CYBRD1, CDK2AP1, VTA1, PSKH1, MDGA2, NADK, TTLL7, SETD6, PIGC, EML6, CUL4A, ZC3HC1, REEP3, RNASEH2C, TCAIM, GNA11, SEPSECS, FER, ZNF853, ALKAL2, ZNF276, RORB, MARK3, DPY19L3, TBC1D10A, THRB, COL16A1, DNAJC24, ERBB4, ANKRD12, SH3D19, M6PR, CNTNAP4, COMMD9, ACAN, GAP43, THOP1, COG8, SLC25A22, PTH2R, IFT81, GSAP, DHX36, TBC1D8, DENND1A, B4GALNT3, SNX13, MAP3K1, DOCK10, PITPNC1, SEC11A, ACHE, TSC22D2, MKRN2, CRIPT, TSEN2, LEPR, DAAM1, ITSN2, CTNND1, USP36, INPP5B, PPIF, RETREG2, LYRM4, ZHX3, USP34, PIGG, NELL1, CADPS, KANSL1, TMEM176B, TMOD3, FOXK2, TMEM120B, USP47, ZBTB4, VAC14, ZDHHC8, MICOS10, DIS3L2, DRAM1, GMDS, ZNF18, MVP, DCLK1, NREP, ZCCHC10, ELMO1, SSBP2, TCF20, DNAH14, HGSNAT, RILPL2, SDHA, THAP4, CD151, FAF1, CMIP, PAK5, POLH, PHF21A, DLG1, PHF3, ARL13B, RERG, CLIP1, MEGF9, RAPGEFL1, C14orf39, GFPT1, DHX16, CFAP251, SHISA9, CHD2, KCNJ6, RIOK3, TOMM40, FAM120A, SAMHD1, AFF3, VPS35L, L3MBTL3, RLF, PPM1K, IFT57, ZNF385A, LDLRAD4, FBXW8, DDR1, KCTD13, ZBTB41, AGAP1, DCTN2, SPTBN2, PADI2, GORAB, AUTS2, FST, GLT8D1, HDGFL3, POLR2A, NCOA5, MAPK12, TBKBP1, NDUFAF2, CTNNB1, SGCD, OCIAD2, SIPA1L1, CLPTM1, MRPL21, GTPBP1, TTI2, S100PBP, PRKCA, CTBP1, ZNF800, SPRYD4, SHISA4, PBX2, ACP2, RAB21, RALGAPA1, UBE2Z, HMCES, SSBP3, INO80E, HCN3, AP3M1, QRICH1, TMBIM4, NUDCD3, SGSM2, TNRC6B, ELF2, CABLES1, PDE4B, RAI1, CDH12, PHLPP2, IFT56, KCND3, TACR3, PDE4D, CSK, BCKDHB, MINDY2, MGRN1, LRPPRC, PIK3R3, ZFPM2, CNTN2, ZMYND8, RFX4, TRMU, NEBL, CDIPT, PSMA5, B3GALNT2, SF3B1, DGKG, LGR4, BOK, MAPK8IP3, RHOA, FGFR1, HSD17B4, NOL4, RTN4, SH2B3, LSM14A, SPEG, STAT5B, MECR, SLC8A1, MAST4, ZMYM2, DLC1, ATXN2, PRKG1, AKR1E2, C1QTNF3, MFSD2A, MAST3, RSRC1, NALF1, ATP2A2, DOC2A, ZNF512, GSK3B, TSNAXIP1, IFT122, RAPGEF6, TKT, MYT1L, CUL3, DNMT3B, MED23, GIN1, NR2F6, UQCC5, GNPTAB, MROH1, SEMA4D, WHR1, CRY2, NKTR, GRB10, PPP3CA, CRLF3, OLFM1, SNX11, PEAK1, PLD5, GABPB2, CSGALNACT2, ANKRD6, PARP12, AP1S1, YEATS4, THSD7A, TAP2, SLX4, TMEFF2, SLC41A2, DDX42, XKR4, GALNT10, GCAT, ATP5MC2, SPTBN1, PCYT1A, DAGLB, USP14, EPC1, YLPM1, FADS2, UBOX5, CDH7, CDK5RAP1, COL4A4, SCG5, EIF4A1, OGFR, SAE1, ZPR1, MRPL33, ELAPOR1, PXYLP1, PRDM4, SLF2, NDUFS4, NMT1, KCNH5, SYN2, COPG1, NAGLU, EEF1A2, ARMC2, LEMD2, PIK3R1, SH3YL1, SORBS1, MTERF4, RSU1, SYMPK, WWOX, NRXN2, NME9, ZNF420, SFMBT1, COL2A1, UPF3A, SKIC2, ASH1L, TRPS1, RABEPK, FRS3, ADAM10, CMTM4, SLC44A2, PIKFYVE, CEBPG, CSPG5, GABRG3, KCNK3, LMNA, ZFP36L2, ZFX, PSMC3, C2CD2L, KLHL24, RAB5B, NISCH, STAT5A, ACLY, ETV5, KMT5A, BCL2, CRTC1, TEX264, FUT8, NCOA7, DPH1, CUX1, NRCAM, PROX1, AK9, TRIB1, EXT1, FAM193A, IL6ST, ETFA, JAZF1, SLBP, CAMTA1, ANKRD28, DOK5, CCDC62, TRIP11, ZC3H4, ENAH, ANO3, RAPGEF2, MYO9B, PEPD, ASXL1, TNRC6C, VPS13C, NT5DC2, WDR41, ITGB8, SGCZ, ZSWIM6, SPTB, PLEKHA5, NFATC3, DKK3, MTSS2, PDCD6, ANKRD26, NRIP3, MAPK4, DYNC2H1, OARD1, FNBP4, MGA, TIMP2, DCAF12, AHNAK, ADAM11, SNAP47, PRICKLE1, EP400, KLF7, MAU2, MMD, CCSER1, RAC1, SMARCC1, PPP1R13B, EPHA4, MON1A, MCM6, KLHDC8B, H2BC5, AKTIP, ZBTB46, GSE1, ZCCHC7, UBE3B, AAGAB, SPTBN4, LCOR, CUEDC1, TRIM13, ANKLE2, FKBP4, HMGXB4, IGF1R, TCEA2, SULF2, RAB27B, PTPRD, SIK2, TCF7L2, SERTAD2, ZFAT, PTCH1, NKAIN2, CDC42, FEZ1, DPY19L1, KCNB2, CCDC57, FAM133B, IQCH, ADGRB3, FAM167A, SH3PXD2A, SHISAL2B, CCDC71L, COL21A1, CGGBP1, MRPS6, ARID5B, APC, SLIT3, CACHD1, TBC1D24, KMT2A, CHFR, DMAC2, ANAPC7, PPP1CA, MAP1B, ACVR2B, SCAND3, SUN1, ADAM23, CNTNAP1, EIF2S2, VCL, HMGA1, SNTB2, TRIM66, ACTR3, EBPL, PRELID1, TULP4, ANKS1B, AP3D1, PLEC, SHTN1, DPYD, ATPAF2, BDNF, MAPKAPK5, GLT8D2, NSMCE2, MACROD2, CBFB, SOCS2, ELAVL4, SWI5, GAB1, CTNNBL1, PITPNM2, SEMA6C, MYO3B, PRPF3, JUND, ZCCHC8, FBXO21, HS6ST3, ARHGAP1, MAP3K3, KDM3B, GATB, NCR3LG1, DGCR8, CCDC3, GPANK1, RAB38, MTMR11, PRORP, DPYSL5, EMX2, PIK3CB, SRSF9, HIVEP3, C15orf61, ADARB1, ZBTB38, AHR, TFDP2, ACADVL, PPP2R5C, NCK1, VSTM2L, MADD, TUBD1, VGLL4, DIXDC1, VPS16, TP53INP1, BMPR1A, GPAM, UBASH3B, PGPEP1, STX1B, DENND4A, SP4, KNTC1, ABCC10, LMTK1, ACTB, GNL3, PRKAR1B, WDR48, GBF1, PSME3, PLAGL1, PPM1B, OPCML, ME3, GPLD1, TADA2A, REEP5, TAPBP, PDE10A, CDYL2, ZNF143, NAV3, RGS7, KCNMB2, GHR, BMAL1, CCDC148, ATP6V1E2, DNAJC1, PUM1, BBS2, CDK5RAP3, ALDH1L2, FEZ2, HECW2, PHTF2, ZFHX3, DNAH10, ADGRL3, GPR139, FGF1, CARM1, UBE2G1, UBE3C, FAM219B, CEP192, KPNB1, AFG2A, FLNB, CTDSPL, NPFFR1, PRDM2, POMC, ADGRB2, RNF5, DYNC1LI2, NBAS, PLPP3, DAB2, POC5, SKI, PUM3, THOC7, PTPRM, FAM177A1, DNAH1, HSPA12A, ADAM17, MTHFR, CACNA1I, HLA-B, OLA1, UTP4, KDM6B, BTRC, RING1, ADAMTS19, OPRL1, ATXN7L1, ARL14EP, UBE2W, RNF115, CCDC66, ADD1, BCL6, KIAA1328, NRDC, DGKI, BHLHE41, SLC25A26, PLAGL2, ZZZ3, WASHC5, ECRG4, NT5C2, VWC2L, CLCN6, PTPN2, HCRTR2, NR3C1, ULK3, FBXO42, CERT1, DYNC1I2, NME6, NFAT5, MAPK3, RET, UBN1, UNC79, STOML1, CHD6, DDX27, NFIB, MBNL1, FASN, LAMB1, CROCC, CRTAC1, ZSCAN9, ZC3H7B, AFF4, ZFP91, PROS1, STIP1, HACL1, KLHL27, TSHZ2, PHF2, SLC25A44, CPNE4, GRID2, CAND2, CKB, LRP1B, NBEAL1, NGEF, PTK2B, ALMS1, JMJD1C, MAP4K4, ZDHHC11B, ZNF19, ATAD1, TPST2, BTBD2, RALYL, IP6K2, BAIAP2, RPS26, PPFIA3, PDE3A, ZDBF2, CUL9, PIK3C3, ENTR1, PIGQ, CENPX, ADAMTS6, PHAF1, GPR158, CPD, CDC42SE2, PCCB, SPAG16, CHID1, NCKAP5, JAK2, UBE2O, NDST1, MCCC1, EIF4G1, NF1, DGKK, RFT1, CCDC68, PALM2AKAP2, ANAPC1, R3HCC1L, ABCC1, AP3B2, ARFGEF1, TRIM56, PXDNL, USP37, PLCB4, PTK7, EPHB1, CCHCR1, MPHOSPH9, HR, BIRC6, RC3H1, TGFB2, HNRNPK, DPH6, ERRFI1, FAM171A1, VARS1, FAM13A, MAP3K12, RCAN2, GNB5, EHMT2, ATP5F1E, INPP5E, KMT2D, PURG, ID4, DCAF4, KBTBD3, RNF123, SPRED2, PNKP, ZNF354C, ZNF804B, NOL4L, PRUNE2, TIAM1, THADA, CBX5, ROBO2, HMGN4, TRPM7, PRKAR2A, PRKN, FNIP1, STK36, AKNA, RBKS, CAPZB, TLE3, GBE1, ITGA9, PDE8A, TAOK1, ADCY6, DAP3, TP53BP1, COG4, PPARGC1A, PRRC2C, ANAPC4, QSOX2, ZNF346, MICALL1, ANKRD11, TRHR, POU2F2, SETD5, BICD2, SRR, PPP2R1B, ZMYM4, ERCC6L2, TNFSF4, ANKS1A, CACYBP, MED27, KAT5, ARHGEF12, PRUNE1, SCFD2, SHISA5, DSCAM, HMGCR, ALK, TTLL11, ZMIZ1, LYSMD2, TLCD3A, ARAP2, DNAJA3, E2F3, SPATS2L, H4C8, KLF3, NOPCHAP1, ZBTB26, PTPN11, ARMH4, RNF157, MLLT3, FADS1, ZWILCH, PJA1, COL24A1, NPEPPS, KCNH2, MRPS14, CELSR3, PTPN12, TTC19, EIF5A, OGFOD1, DCAF1, DCAF16, DACH2, STMN4, RASAL2, TNIK, H2BC4, CNTN4, HUWE1, MTOR, ANK3, SMAD7, SLC25A12, UVSSA, NUP160, ST6GALNAC5, KLHL21, RASGRF1, SIDT1, ADK, IQCK, ETV6, DPAGT1, CLOCK, MSI2, SP1, RPS6KC1, HDAC5, GPR61, SETDB1, ZNF322, METTL1, JAKMIP3, SLC39A13, MMAB, TYW5, MOV10, NPR3, DHRS11, CHD7, TENT5A, CDC42SE1, KPNA2, RPS6KL1, NFE2L1, KDM1A, KDM4B, ATXN3, DUSP26, XKR6, NEB, SCG3, CTNNAL1, TRANK1, SPARC, HAPSTR1, SPOCK1, PPP2R5A, VPS33A, FAM114A2, MARK4, KAT6B, TENM3, INSYN2B, MACF1, BTBD10, P3H4, ITPK1, DNM3, GTF3A, FZR1, PTPN9, PSMD5, DNA2, KLHL32, DYM, CHST10, ANKRD13B, SDCCAG8, MOK, DGKB, CENPO, CNIH2, ZNF654, NAA25, FIG4, BRSK2, EZH1, ZNF502, MAP2K1, PTPRT, AKAP13, ADCY3, SOX5, INO80, LONRF2, TMEM18, TBL1XR1, ANAPC13, XKR9, KAT8, ANKEF1, KYAT3, CSNK1G2, CDC27, ZNF169, MAML1, ZBTB37, CNPPD1, CERS2, CHRNB1, ECHDC1, MFHAS1, BNIP3L, EIF2B1, NCOA1, HLA-DPB1, IRS1, UIMC1, SUGP1, LRMDA, PRPF38B, SH3BGRL2, TRIM33, PSIP1, STRN, ZNF451, LRRFIP2, NUDT3, CAP2, UBP1, MRTFA, XPC, GPR137, ZNF652, WNT3, MYO16, PHKG2, ARAP1, SLC10A7, ABCC5, YTHDC2, RAB3GAP1, PIP4K2B, LDB2, WWC1, BEND7, EIF3L, GRK4, SNX10, USP10, GOLGA2, IPO9, ASPHD1, PLEKHJ1, POR, AUH, GRM8, YKT6, ECE1, TRMT11, PANK4, AGAP3, HDLBP, PPP2R2B, VPS53, TMCC1, RPL4, ATXN1, NDUFAF6, TNS1, CDIP1, CDC14B, CREB3L2, MAPK6, LPIN2, MXD4, ATP1A1, PXK, TASOR, NCAN, NUDT18, CCT6A, ZBTB35, CEP295, SPON1, TRA2A, MYT1, TPM1, DENND2A, PTPRF, DCAKD, ITCH, YWHAB, VHL, ASCC3, RANBP17, CHD8, PTEN, SLC9B2, CHADL, WARS2, VMP1, UNC5C, DNM2, DOCK1, LTO1, U2SURP, CCDC146, CIRSR, ECM1, ACACA, GAB2, MPDU1, CBX4, CASKIN1, ZNF35, JMJD7-PLA2G4B, MEF2D, HLA-DRA, PPP3R1, PTGFR, BCL9, LARGE1, MRTFB, SART1, KIZ, ROBO1, JAKMIP2, AOPEP, ERLEC1, COPS7A, RIMS4, ACBD5, IKZF4, RAB11B, ERICH3, PIPOX, AGBL4, LMAN2, EML2, ZC3HAV1, CHMP1A, FAM13B, HAGHL, ENOX1, OTUD7B, INVS, NRAS, AP3B1, MINK1, THBS3, NLGN2, MTA2, MRM1, ST7L, ODF2L, BAG6, KCNN3, CYP27A1, MLX, NEK11, TET2, WWP2, PNPT1, NSFL1C, CCDC85A, ASTN2, ATXN2L, SELENOP, P4HA2, ZNF335, MNS1, ID1, INPP5A, PAPPA2, HIP1R, SENP7, ZNF689, GLP1R, RGS12, BMERB1, PKP4, TTC12, COP1, APOE, CCNE1, RTN1, DLAT, SYNPO2, GNG2, FHIP1B, FHIP2B, RTL9, DNALI1, DNER, HSPD1, THUMPD3, PPP2R3A, PCM1, MIPEP, RPS6KA5, CAMKV, SYNDIG1, LSM4, PGS1, RAD23A, XRN2, NBR1, ONECUT1, PDZRN4, WWP1, LMO7, MAP3K7CL, PCSK7, HM13, PTPRA, EXOC4, ADAMTS3, MAGI2, ARMC8, ZDHHC21, DUS2, MAPKBP1, RCC1L, ZNF385D, LRRC4, PSMA1, DAG1, LSM2, EVI5, SYT16, PLA2R1, NDST3, GTF2I, FAM53B, RIPOR2, PAQR7, DAB2IP, GMIP, PRRT1, CFL1, METAP1D, IQSEC1, TMEM69, ZNF133, MLXIP, SENP3, MPPED2, DMGDH, GIT1, EFL1, PIAS1, PLEKHM3, GNAI3, PNMA8A, CCDC50, PCDH9, CSTPP1, RABGAP1, TCTN1, ECE2, NRXN3, ZNHIT3, FLOT1, NPAS2, WDR55, KIF1B, SF3B3, NHSL3, PTPRN, PEMT, CXXC5, RSBN1L, ZNF436, RNF150, CPEB3, NCAM2, KLF13, CRADD, JHY, ZMYM6, SNRPC, GCK, BEND5, TOPORS, TARS2, SH3GL3, DENND2B, SGMS1, EFNA1, CDC25A, ANKS3, PRPF40B, GGT7, GLCCI1, HOMER2, BICC1, CCDC91, PNKD, CACNA1D, PPCDC, LUZP1, ZNF618, NSG2, TOM1L2, RABEP1, CDC42BPA, SCAMP1, EPB41L4B, NUS1, NAA38, NTRK2, BRD3, SRP54, LRFN5, ACAD10, ZFP1, TCF12, KDM2A, SCARB2, USP35, LIN7C, TUBA4A, CCND3, VPS4A, ZKSCAN3, ZNF350, ZNF142, USP53, GIGYF2, DSTYK, KIF1A, NSD1, GDAP2, NRP1, TENT4A, DNMT3A, CCDC12, FDFT1, MARCHF1, MGMT, TCTN2, TRPM3, GRIK2, ARID1A, CALN1, DCP1A, RAB1B, BEND6, RANGAP1, TERF2, KCNMA1, NBEA, BMAL2, BTBD9, TMOD2, NEIL2, ENTREP3, UBTF, PDS5B, DNAJB4, GNAQ, MMP24OS, GNAS, PSMC6, MPP3, NCAM1, IGF1, NUP54, SUPT3H, VCAN, RAB11FIP4, DAB1, PLPPR1, ARID4A, ZBTB16, ZNF568, RGS17, PDIA4, FAM228B, BTN2A1, BUD23, QRICH2, RORA, IGFBP3, DPP7, SMG5, RIMS2, NFKBIL1, PASK, NPTX1, TTC39A, SLC38A9, ZMAT4, MMP16, ZNF785, GGNBP2, ZBTB48, MED13L, CEP112, SOS2, NCOA2, TTBK1, ANO10, PDE1A, ZKSCAN2, SYNE1, EIF5B, L3MBTL2, CACNA1C, SCN2A, COX7A2L, KCNH8, TTLL4, GRIN3A, TRAP1, NEK6, SNRPD2, CERS5, RARS1, METTL15, MCC, DPYSL4, ABTB3, FGFR3, SMURF1, UBXN6, IFT38, PPP4R3B, ST3GAL1, SMG6, VEGFB, DYRK1A, RFTN2, JRK, GATAD1, TNC, SNU13, ATAD2B, SNUPN, NUP88, MAPT, USP1, WNT2, DNAJC11, UTRN, CSMD2, MON1B, SMUG1, PDPR, SLIT2, NTNG1, INTS7, RERE, ABHD17C, NFE2L2, SLC25A37, HDGFL2, PTP4A2, TP53INP2, FARP2, MAD2L1BP, TLK2, ABCA1, PCDH17, HRH1, ANKS6, FURIN, PEX1, CACNA2D2, ARHGEF3, NAALAD2, BRAP, DZANK1, NCALD, RBMS3, ATAD5, ZNF76, ATP13A2, MAP4K5, CWC27, KMT2E, MYO19, NFU1, KIF13A, PLCD4, CASTOR2, MAPK1, SLCO3A1, AIFM2, STX7, ZBTB20, KCNB1, RIN2, DENR, WSCD2, MLLT11, DBNDD1, BUD13, PKD1, PRPH2, PLCL1, BTBD7, PACSIN1, WDPCP, KIAA0586, FKBP5, RMDN1, MON2, LARS2, PACS1, CHSY1, SSR2, SLC41A1, TBL2, CNOT12, DCC, DLG2, ITPR2, ZNF462, ANAPC2, ZNF318, TUBA1C, FOCAD, IGSF9B, SLC35F5, FRMD5, MICAL3, TMEM258, RBM6, HLA-C, IL1RAP, TUT7, SMARCD3, ACTR1B, CIC, RPAIN, EDEM2, MAP4, CDKN1B, DNM1, FIGN, PC, NPLOC4, SCN1A, GPN1, CAPRIN2, TUBB, ZFYVE1, FTO, CEP44, RYBP, LYPD6, PBX1, RELN, ACSS1, ALPK3, TOP1, AKR1C2, WDR74, KLF12, SDHD, KDM5A, XBP1, PSMD3, UBQLN4, SPSB1, HERPUD1, SFXN2, PNPLA2, PHF20, DYSF, P4HTM, BCL2L11, ERAP1, EHBP1, MAP2K5, CYP46A1, INO80D, EML4, NTAN1, DDX6, TMEM175, ADAMTSL3, TCEAL4, CACUL1, STK33, PCBP3, RPS6KB1, HSPA9, RIC8B, SERPINI1, ABCE1, ZNF148, ALKBH3, FAM53C, CHCHD7, UBE2R2, SKAP2, OTUD4, SLC25A29, RUFY1, LYPD1, DLG4, TMEM196, COL6A1, RBMS2, NQO1, ARHGEF7, ZNF280D, RRAS2, SHROOM1, RCN1, TANGO6, TAB2, POLR2L, VAV3, SH3RF3, ZNF678, ACOT7, TENM2, ZNF268, SBNO1, GBA1, RUFY2, FARS2, NEGR1, XPO7, R3HDM2, ATP2B2, RBL2, NUDT6, FUBP1, AKAP6, NCOR1, TNRC6A, PGK1, GPR149, RXRG, IGLON5, PTPRJ, MIDEAS, CTNNA2, PLCG1, RSRC2, MFAP3, GLYR1, MAP1A, SND1, TMEM184B, CAMK2B, ZNF585A, SPATA20, SFI1, IL13RA1, NEK4, RALY, NELFE, TTC39C, GRID1, TAFA2, AMPD3, LPA, PLEKHA1, RGL1, GTPBP2, BCL2L13, CIPC, MYO1E, SFXN4, ACVR1C, EXOG, TBC1D14, KLHL29, BCL2L2, C6orf62, RAB27A, RNF185, JARID2, PER3, UBE2D3, RBBP6, TSNARE1, SLC24A3, PCSK1, TRIM65, GHSR, WBP1L, TNKS, BFAR, GATAD2A, CCDC61, CALCB, HLA-DRB1, GABBR1, EPS15, ZNF891, INSR, ZFYVE9, WNK1, HTT, TLN2, ANKRD44, BMP8A, SCYL1, UBXN7, WDR7, VPS45, SH3PXD2B, GALNTL6, STK24, TAFA4, C1orf52, ARL3, SAMD8, SKOR2, ILF3, AFF1, SP3, DNAJC27, NUDT21, SLC35D4, ACVR1, AMBRA1, IP6K1, SCRN3, DGKH, IGHMBP2, DAGLA, MAP2K6, BABAM2, ZKSCAN5, IFT172, PDE8B, FBN1, ADAP2, TRAF3, STAG1, PARK7, PTGER3, SENP2, CPNE7, RAB11FIP3, KLC1, FSTL5, PPARD, FFAR4, SPATA33, CNNM2, ALG9, EFNA5, HMGB1, CDC123, PBRM1, GNG7, ARNT, VGLL3, TAOK2, KIAA0825, GON4L, EI24, ANKRD27, SNX29, UBR2, PTPRG, WDR12, POLD3, MATCAP1, NFS1, WASHC4, POM121C, LIN28B, PACRG, ILRUN, SLAIN1, SLC9A5, SPCS1, FXR1, SCUBE2, TRIM8, YEATS2, ACAP2, ARIH2, KCNS3, RETREG3, CSGALNACT1, BTN3A1, NRXN1, ARHGEF28, CKAP5, TRIM26, RHOT2, SYN3, PJA2, PPP1CB, CDKAL1, LRP4, MTIF3, RBMS1, MAP2K2, TTC1, PFKFB4, XXYLT1, UHMK1, DDX17, YWHAZ, ANKRD10, SLC30A9, SAR1B, KIF5A, CCDC171, SRGAP3, ARHGEF26, LEPROT, CD276, GAK, ZNRF3, TPCN1, ELOVL4, KEAP1, HLA-A, PHACTR1, PKN2, OTUD7A, MRPS33, INTS12, DMXL2, MAN1A1, KCNIP4, LMNB1, CCT3, ENHO, ADPGK, EIF2B4, KIF1C, PACSIN2, HPS5, LHFPL3, EFR3B, PAFAH1B2, ASIC2, ZNF664, CNTLN, SPPL3, USP38, NUMB, TBC1D5, DSE, IPO8, DNAJC6, CDK10, PDE3B, ABHD5, PTPRN2, DGLUCY, ZCCHC4, HECTD4, KDM4C, MEGF11, NIM1K, HDAC11, TRIP12, TMEM165, LCORL, KLF11, PHF20L1, BAD
